Gene lists read by software from the paper's tables and supplementary files (Rummagene). Names were converted to human gene symbols, whatever the organism studied; row order is not kept.

Genes (17): AKT1 CDKN2A CTNNB1 DDR2 EGFR EP300 ERBB2 ERBB3 FGFR2 FGFR3 KRAS NRAS PIK3CA PTEN RB1 RET TP53
Column: oncotarget-12-578-s003.xlsx-Sequenom-Unnamed_1

Paper: PMC7984830
